Gene lists read by software from the paper's tables and supplementary files (Rummagene). Names were converted to human gene symbols, whatever the organism studied; row order is not kept.

Genes (1065): FAM120B, ANP32B, PLEKHA5, FYRD1, GNG2, RPL34, SLC15A4, CAST, LLGL2, SPTAN1, HERC2, ABLIM1, MAP3K8, CD8A, SFMBT2, HLA-DPA1, SAMHD1, SSR2, CLEC2D, CAPN2, GBF1, RNF125, RBM5, KRT10, NLRC5, SRPK2, ESCO1, HLA-DRA, LPCAT1, PAFAH1B1, VPS13C, TGFB1, CD3D, RPL41, IQSEC1, ZFC3H1, OXNAD1, TAOK3, SMARCA5, KLF3, RNMT, ATXN7L1, TOMM20, KRCC1, GZMH, ITGAL, DGKZ, RPL14, RPL10A, LEPROTL1, GK5, RPL22, B4GALT1, ANXA2, UQCR11, RPL18A, YTHDC2, CHCHD10, TXK, STAT4, RPS4X, RNF115, FAM117B, RPS16, CNOT6L, NCALD, PTGDR, UBR4, GSAP, RPL26, CHURC1, C12orf75, TIGIT, RPS11, RPL3, TMEM14B, HDAC4, CPQ, LUC7L3, STK38, SON, DNAJB14, NBAS, SYTL2, TOMM7, MAML2, SNX5, CEP104, CDK19, MKLN1, UPF2, RB1CC1, TOP1, TANK, CAMK4, RPL13A, RPL31, APMAP, LAIR2, IGF2R, NCOA7, PDGFD, ITPR1, UNC13D, CHST11, PEBP1, PRKCB, RPL17, CAMK1D, RPL13, CD28, B2M, F2R, CNN2, ADGRE5, RCAN3, UBE2D2, IL7R, UBR1, BTBD9, CAPNS1, LYST, ARHGAP10, EIF3G, TTC38, UBA52, BPTF, BRD9, ENTPD4, PSMA1, RABGAP1L, ZNF708, N4BP2L2, DENND1A, CDK12, HNRNPA1, PLEK, LSM5, ZC3H7A, ANKRD36, ERP29, ITM2B, PARP15, ACAP1, PDE3B, RALGDS, KMT2A, PSTPIP1, MYO1F, SLC20A1, IL15, SACM1L, RBM39, EML4, FBXO7, CRADD, SKAP2, RPS14, C1orf21, PPP6R1, TAF1, NR3C1, ANKRD12, MBNL3, ARLN, S1PR5, DNAJC1, CTSW, LUC7L, AKAP7, RAP1A, PIKFYVE, VAV1, MT-ATP8, TNFSF8, RPL21, MYL12A, ARHGAP17, MAPRE2, FOXO3, ARF1, ZNF831, PATL2, ARHGAP30, CASK, TSTD1, RGS3, KDM4B, AEBP2, PLEKHG1, SHOC2, PAXBP1, RIGI, RB1, FNBP4, CTSC, RPL18, FAU, BTF3, DIAPH2, RPS23, DIP2A, CASP8, SPON2, PTPN7, RPL29, EEIG2, COX7A2L, MSN, ZNRF2, OSBPL3, MDM2, SNRNP200, RPS5, POLR2J3, CD160, ATXN1, TBX21, ACBD3, FMNL1, SETX, RPL10, BDP1, RPS15, EFHD2, SH3GLB1, FAM53B, RPL4, PTPRA, AHNAK, SNRNP70, TNIK, RPLP0, COPB1, ZFAND3, RBM6, ACIN1, LDLRAP1, HLA-DRB1, FAM169A, GSE1, IRF1, PKN1, RBFOX2, PICALM, GAS7, ARL15, RSRP1, SUPT6H, EIF3K, PRKCH, PPP2R5A, EEF2, UQCRH, CFLAR, KDM2A, AATF, FGL2, CRK, LATS1, TTC14, JUNB, IER2, VPS26A, BTF3L4, LPGAT1, RORA, SLC25A24, ITCH, SYNE1, RANBP2, SPPL2A, PDIA3, ADGRG5, VPS41, ANXA2R, EFR3A, RHBDF2, RNF149, GNLY, KLRD1, MYO6, RPL36AL, HSPA5, MGAT5, MIF, IKBKB, SAMD9L, PRDX6, RPA3, TTC39C, CMC1, S100A4, ST8SIA6, HTT, PRKCA, CHFR, MZT2A, SFSWAP, SIPA1L1, MTSS1, ZBTB44, EIF4G3, CRIP1, SSBP4, GPR132, PET100, RPL36, IDS, SH2D2A, TAF15, EED, VAV3, GPX4, PLCG2, PRF1, EXOC2, CSGALNACT2, LGALS1, CYRIB, TPM3, GAK, SCD5, PPP3CC, FAR1, PTPRM, DTHD1, SYTL3, MED15, CCDC88C, NBPF12, IKZF2, IL6ST, H3-3B, HEATR5B, LAG3, ADCY9, RPS3A, SSBP3, LYN, ARAP2, H1-2, DDX46, SOD1, CAB39, ADD1, UBR5, RPL7A, RPS10, TGFBR3, XCL2, RPS17, CDK11A, EWSR1, RNPS1, PDE4D, ATP10A, XKR6, SLFN12L, KLHDC4, PILRB, IFNGR1, PRKCE, PYHIN1, PPP2R2D, SERPINB6, ANKRD36C, ANXA4, BATF, MBP, PPP2R5C, ULK4, TRERF1, FTL, PSME4, SLFN5, PDE7A, CD63, USP28, AGO4, RPL39, AGTPBP1, TCF7, RPL27A, SELL, RPS8, BCAS3, ASCC3, PARP4, PECAM1, NUGGC, PIEZO1, NAA50, EP300, ARIH2, ARHGAP12, RBM25, ZNF638, RAB1A, ZRSR2, RPS27, ERICH1, PARP14, TMEM123, TSPAN32, APRT, CLSTN1, MRPS24, MRPS5, HYCC2, NUCB2, CYRIA, TBC1D5, RPS2, UBA6, LDHB, HEG1, BRD7, SLAMF6, SNRPD2, DCK, IFI16, FNBP1, HSP90B1, RC3H1, SPATA13, CLDND1, UQCRB, NRDC, OOEP, ATP6V1G1, GLUL, PRR5L, AOAH, GOLGB1, AGPAT4, TRAT1, CD8B, TRPS1, RASSF1, POFUT4, MAPK1, COX4I1, APOL6, ITGB1, STX2, UIMC1, GSK3B, STK10, MARCHF7, EPS15, ALOX5AP, PTPN12, NPM1, KAT2B, PRDM1, TBK1, VTI1A, RAPGEF6, LCOR, JAK2, RPS26, MTMR12, PTK2B, SP140L, REL, PPP1R16B, KDM3A, JAZF1, FCMR, BRD10, CTSS, GNPTAB, PIP4K2A, TPT1, EIF2S3, MZT2B, TGFBR1, COX7C, SNX1, FLNA, NCR1, MXRA7, VPS13D, GOLGA4, CCZ1B, GPR65, KRIT1, RFX3, UBXN7, DDT, GZMK, CSNK1D, MCOLN2, HERC1, SP140, TCF25, RAPGEF1, LSP1, MARK4, AKAP9, GIMAP1, VEZT, UTRN, FUS, STT3B, EIF1, A2M, SLAMF7, YPEL1, RPL28, SLC7A6, CFDP1, NEK7, RNF19A, HLA-DQB1, KLRC3, ARHGEF1, AKIRIN2, MED23, PI4K2B, KDM2B, RGS10, TRPV2, POLR2B, SOS1, INPP4A, RPS9, GAB3, OGFRL1, XRN1, SETD2, SREBF2, SLC25A6, PFDN5, TBC1D19, SENP6, COMMD1, GALNT10, AUTS2, THRAP3, MLLT6, ERCC5, EIF3F, ADIPOR2, CREBBP, RPS7, ZBTB38, NAP1L1, PRELID1, ATG12, PNN, IL2RG, AUH, TBC1D22A, RPL23, CCL4, COG5, MLLT10, IFNAR2, CHCHD2, HLA-DQA2, PIK3AP1, ZMYND11, SARAF, MAST3, B4GALT5, SPN, EIF1AX, EOMES, INPP5D, PSD4, FTH1, SLA, EPSTI1, PANK2, RNF213, LITAF, MNAT1, LRCH3, DYNC1H1, SAMD3, MON2, UXT, DGKA, P2RY8, ZFYVE16, NDUFAB1, RAB4B, CD244, FOXN3, CX3CR1, TSC22D1, RPS6, CEP120, SERINC5, RNF166, RPS13, COX7A2, COXFA4, EEF1G, FBXO32, LPP, ITGA6, PIK3R5, TSEN54, KMT2E, YAF2, RPL23A, ATF7IP, PTBP3, BCLAF1, GZMA, GZMB, SMDT1, NCOA1, ZBP1, QKI, SYNE2, CARD11, CDK17, GPCPD1, CHST12, HIPK1, FERMT3, RPS24, GNAQ, CPEB3, TRIM37, ADGRG1, KLC1, NR6A1, RERE, TNFRSF1B, PTMS, STAU1, RPS27A, ID2, NFATC3, BAZ1A, KCNAB2, MAP4K5, FYN, SKP1, SRRM2, ATP2A3, ACSL4, KLRC4, MEGF9, STX7, HMGN1, NBEAL2, MBD5, CD84, MVB12B, CEP350, C1orf56, OPTN, RPL24, ERN1, GPS2, EIF3H, HLA-DPB1, ARID5B, SRSF11, USP47, DECR1, TPST2, RFC1, BBS9, JARID2, TFDP2, RPL30, RPS25, PHF21A, TOX, RPS18, SYAP1, PI4KA, SPG11, KIF21A, EEF1A1, RBM33, RPLP2, ARRB2, PRRC2B, SEC61G, VPS13A, WDTC1, TMEM258, NPC1, LRRFIP1, RPLP1, RIN3, SF3B5, DENND1B, ITGB7, UBE2F, MT-ND4L, LTB, YWHAQ, CD74, SNRPN, CLASP1, MT2A, SETBP1, PCM1, WDR20, RPL35, FLI1, SRSF5, PLCL1, JAKMIP2, RPS3, PPP2R5E, TRAPPC10, GPBP1L1, MVP, SNX14, LRRC8D, NACA, UBR2, RPS6KC1, CMIP, MCTP2, ZDHHC20, PAG1, CPT1A, ABCC1, PSAP, LASP1, EEF1B2, BOD1L1, PCYT1A, SMYD3, KLRF1, CHD4, DDHD1, CWF19L2, RPL19, CEP78, NOSIP, NFATC2, KDM5A, TLN1, H3-3A, BTG1, H4C3, PIK3R1, CNTRL, DDX17, TMX3, XPNPEP1, NIN, STAG1, NFATC2IP, FNDC3B, KIAA1671, NGLY1, NCOA2, XAF1, LEF1, PHRF1, CD58, RPS19, ABRACL, PRP4K, PPP2R2B, RAB6A, TMEM181, ETFA, ATP6V0E1, COTL1, PRPF38B, RIPK1, RUNX1, RPL35A, ANKRD13D, CLASP2, ZMYM6, CD2, MT-ND6, PZP, KLRK1, DMXL1, SLC4A4, GMFG, CD48, NOP10, MTG1, ANXA6, RPS15A, SARNP, DNM2, AKAP13, SUSD1, SGCD, HNRNPU, SMG1, NAIP, CD27, DGKD, PRKCQ, VOPP1, SLC4A7, PTGER4, ZNF600, RPL37A, EXOC1, TRPC4AP, EIF4A2, CCAR1, ABCF1, MACF1, ARL6IP4, PPFIA1, MYO5A, ZC3H18, HIVEP3, ITGA4, MAP4, C12orf57, ANKRD11, NHERF1, ARHGAP9, WIPF1, MYBL1, FBXW4, ZNF292, IL32, MICU2, PPP1R2, IKZF3, RAB27A, RPL38, ST8SIA4, ZNF518A, STIM2, RPL9, SERPINB9, NFAT5, ADCY7, EEIG1, UHRF2, FGR, EIF3A, GFI1, MAD1L1, TYROBP, ACTR2, PSMB9, TACC1, EHMT1, SFT2D2, PLEKHA2, CCNT2, RC3H2, TMC8, MYO1G, VCL, LAMP1, ATR, TAGLN2, AXIN1, SLCO4C1, PTCH1, KDM7A, PTPN22, FGFBP2, MECP2, ACTN4, TMOD3, CSK, BAZ2B, SMAD7, PTPRC, NKTR, FBXW7, MPHOSPH8, NUP214, SF3B2, DOCK11, PTMA, USP24, NCKAP1L, ABL1, PPP6R2, RPL27, ST6GAL1, KLF6, S100A11, PXN, PDE4B, BIN2, RNASEK, LGR6, PBXIP1, ANKMY1, SAMSN1, PTPRJ, NKG7, AKT3, TNRC18, CD3G, CBLB, ANAPC16, EPB41L4A, ATP8A1, IFITM1, TRA2A, BTN3A1, ZC3HAV1, RPS20, FOCAD, RUNX3, RAP1B, TRANK1, NDFIP1, RPS12, HGSNAT, LCP1, IQGAP2, PHB2, PDZD8, S100A6, DOCK2, SAMD9, STK39, COX6C, HP1BP3, ATP2B4, KIF1B, TXNRD1, DIS3L, RPS6KA1, ZNF808, CYTH1, RPL15, DAD1, OGT, PABPC1, HPS3, WDR44, OST4, GBP5, IKZF1, RPL5, MT-CO3, RPS28, SDHAF3, SS18, SPIDR, RNF38, MEF2D, ARHGAP26, RTF1, IL18R1, PKN2, HINT1, RALGAPB, CDK11B, ABHD17A, EIF3E, JUN, ZFYVE28, CIRBP, PPP3CB, CHD3, KIF13B, KLRG1, AKNA, IQGAP1, ATP6V1H, SF3B6, OSBPL5, FTO, PPP3CA, H2AZ1, TMEM59, RPL11, RAP1GAP2, WDR37, EXOC4, GRAP2, BTN3A3, RAB10, PRPF8, COMMD6, ARB2A, LILRB1, SH3BGRL, UBE2V1, RPS21, GPR174, VPS37B, QTMAN, CD300A, MAP4K1, USP15, CD37, OCIAD2, NOL4L, RPL8, ITGB2, RPL7, SUN2, ZBTB1, SLCO3A1, PRSS23, NEDD9, ZHX2, TAP2, NELL2, FCGR3A, RAB3GAP1, FCRL6, TOMM5, BTN3A2, AP2B1, GON4L, CST7, SP110, EZR, DIAPH1, SLC27A4, RABEP1, HLA-DQA1, ZNF451, RPL6, TMSB4X, RNASET2, SCLT1, RPL32, UBA3, NME2, DAPK2, ZAP70, ZEB2, OGFR, STIM1, CDK5RAP2, SPAG9, APBA2, UBE2K, SNRPE, RPL12, CCNI, ATE1, SF3B1, HLA-C, SUMO2, ZNF207, AGK, ZNF335, RASA3, CCT8, OAZ1, GTF3C1, CLEC2B, CCL3, CLIP4, GABARAPL2, ASH1L, BLTP1, RPSA
Column: 41514_2024_185_MOESM9_ESM.xlsx-CD8_Tcm-name

Genes (764): CD3G, TBK1, SORL1, GOLGA8B, N4BP1, HLA-DRB1, NBEAL2, SUPT6H, DNAJC15, RNF220, ALOX5AP, NDUFA10, TMC8, GADD45GIP1, APBA2, DSTN, KLRF1, POLR2J3, SMARCA5, JAK3, CCDC88C, GPHN, ANXA4, SECISBP2L, RAPGEF1, CHD3, NIN, ADGRG1, GPS2, SYTL3, PDPR, SURF4, HSP90AA1, PRKCA, ZC3H18, LPCAT1, SKAP2, ERAP1, KLRC4, PCNP, TIMP1, TXNRD1, HPS3, GPSM3, FGR, SNRNP27, PAM, RPL9, TAGLN2, SLC4A4, OFD1, ZNF365, AUH, NCR3, MT-CYB, XBP1, DNM2, XRN1, FAM13B, NAA38, PRCP, TTC39B, EWSR1, GATAD1, GTF2IRD2B, IFI27L2, ZFPM1, LYPLA1, HERPUD1, GOLM1, MAP4K1, TRIM22, PSMB4, CDK11B, XPO1, JAKMIP2, LASP1, CCDC88B, DDIT4, EHBP1L1, TCIRG1, BCLAF1, RBM5, EVA1C, DOCK5, IRF3, MTSS1, HECA, PRP4K, PHTF2, ELOVL5, IL12RB1, SH3BP2, ZNF701, CSTB, SFT2D2, CANX, SHISA5, NUMB, SLAMF7, AHNAK, IFI6, TPST2, ISG15, CMC1, AKIRIN2, CTDSP1, SQSTM1, PPP2CB, CYTH1, TSPO, LGR6, RGS9, SRSF11, PARP4, ADGRE5, RAPGEF2, GAS7, LGALS1, SNRNP200, GNAQ, XAF1, PTGDR, ZYX, OGT, KLRB1, FCGR3A, TGFB1, GBP5, ANK3, DMXL1, HLA-C, STK24, ITM2A, MYBL1, PSME3IP1, RPS12, ARHGEF7, PLEKHG3, TSPAN2, HELB, UBA52, PRDM2, DDX24, HLA-DRA, S1PR4, DYNC1H1, MTERF1, PLCL2, SLC35E2B, VOPP1, RPS3A, AEBP2, ARHGAP10, RPS20, GLUL, SOS1, PPP2R2D, LCLAT1, UCP2, GNB2, FAM169A, RPL15, SCAMP2, GOLGA7, ZNF600, VCL, CWF19L2, MEGF9, CDK5RAP2, C11orf21, TPP2, MTMR12, RBFOX2, SP140L, RPS5, MTIF3, IKBKB, BTN3A3, UBR4, IP6K2, PRR12, CTSW, RPL18A, PPM1M, LIMA1, PRR14L, SEC61A1, S100A6, RPS14, SF3B2, KCNAB2, TBCD, TPM4, RSRP1, MBD2, LFNG, ZNF683, DDX3X, POM121, ICE1, SUN2, TSC22D3, BST2, AGO4, EIF3K, IFI44, ITGB7, SLC25A24, PTPRJ, PTGER4, TAGAP, PTTG1IP, HMGN3, HERC6, IRF2, ARMC2, IVNS1ABP, WDR37, RPL10A, PSME2, DIDO1, CORO1B, RCC2, MARK3, PCGF5, INPP4B, ROMO1, CAPNS1, S1PR5, COX17, CTSD, SLC12A7, USP4, HMGB2, KATNAL1, CDK12, AOAH, RIF1, COG5, TRPV2, AFF4, TRAF3, RPL32, JAZF1, BIRC3, DGKD, PROK2, GPAT4, SP110, CSNK2A1, VHL, IQSEC1, TBX21, ZBTB44, GDPD5, RNF38, PBX4, HSPA5, ADAM8, PIEZO1, SLFN5, RPA2, AKT3, CEP57, LRRFIP1, ERCC5, SRRM2, SETBP1, ZNF506, TBC1D19, MYO9B, RFFL, CASP8, SFSWAP, ARID5B, HMGN1, ABHD18, DOCK9, SLC75A1, TCF25, NCOA7, FKBP8, PECAM1, CLSTN3, UBL3, BCL9L, EEF1B2, SENP6, ZNF254, IL32, ATP2B1, RPL41, MAP3K5, RPL21, CD300A, MYO1G, GAK, CAST, PRNP, FMNL1, WSB1, COTL1, HNRNPL, IQGAP1, ZBP1, RPS9, MIB2, SUPT16H, RC3H2, S100A10, CDC16, SLC4A7, OASL, ANXA6, HLA-DQA1, TMEM43, PRMT2, SLC27A4, RGS10, GOLGB1, HERC1, DDX27, CHFR, CMIP, CD74, PSD4, ANKRD10, VASP, ILF3, C1orf162, FCRL6, DOCK2, CRIP1, USO1, RASSF1, IKZF1, SYAP1, MXRA7, PTPRE, MT-ND6, PRPF6, HDAC9, CLIC3, RAD50, SVIL, BOD1L1, CDK11A, BAZ2B, PRKX, MPRIP, ACSF3, NPIPB4, ANKRD36, MAST3, NR3C2, RAP1GAP2, STXBP2, HADHA, GBP1, SERPINB9, TOX, RHOC, ACTN4, LAPTM5, GPRIN3, ITGAM, GSTK1, ZNF335, SIPA1L3, RFC1, PDE4B, DDX39B, SON, ARIH2, PSMA1, BTN3A1, UBA6, TUBB4B, BHLHE40, EIF2AK2, YPEL5, LYN, IL7R, MRPL41, DNAJC5, PKN1, FLNA, DGKZ, PSAP, ERICH1, PI4KA, MRPS31, GSE1, NUP210, NF1, RPS10, TRANK1, SLCO4C1, ANXA5, SF3A2, PDGFD, ACSS1, SLFN12L, SEC62, CIMAP2, IDS, CLSTN1, ARHGAP30, RUNX2, MT-ND4L, HNRNPA3, RPS26, DIP2A, SIPA1L1, EPSTI1, SLC15A4, RAB5A, PYURF, CABIN1, ESYT2, FAM177A1, SLC14A1, ZNF394, SAMD9, CD3D, CCL4, CAPN2, PHACTR2, KIF13B, CA5B, FOSL2, CD6, SEL1L, MVP, PDE3B, SPOCK2, IRF9, SAMHD1, GATA3, RPL30, RSRC2, ATP1A1, USP28, DHRS7, AP3D1, GFI1, NUCB1, CEP78, ZNF655, VAV1, PDXDC1, CEBPB, STAT6, FAM111A, PPP1R14C, AGPAT4, PET100, CDC14A, PELI2, SLCO3A1, CTBP2, GLIPR2, PPP6C, TSHZ1, RANBP2, SPPL2A, HERC2, IFITM1, TBC1D14, SERPINB1, YWHAH, UPF2, AXIN1, CPQ, TRIM14, ABRACL, YPEL1, SPG11, APOL6, MYO3B, DDX50, CSK, SCAND1, ANKMY1, PRRC2A, TMEM259, PPP6R1, HOXB2, DDOST, RPS27A, RPL13, CTSC, TP53BP2, ETS1, LENG8, EHMT1, UPP1, EIF4G1, ANKRD36C, SCML4, RPL17, SYTL2, LUC7L, SYTL1, CLEC2B, KIF16B, TNFRSF1A, RMND5A, SAT1, TANK, TRIM37, RNPEPL1, MPPE1, MAD1L1, SRI, HSD17B11, MANF, FAM53B, FBXW5, RASA3, DDX17, MCOLN2, RHOT1, PSTPIP2, MAPK8IP3, MBNL1, AGK, AGAP1, RNF115, TIGIT, CLIP1, EHD1, CHMP4B, PLCB1, EML4, NAP1L4, BRD2, PARP9, CCNL1, PSMB9, MVB12B, OSBPL5, SFMBT2, PTMS, ZRSR2, SCD5, RPS4X, HLA-DPB1, SUPT3H, SPEF2, HMOX2, IK, PTK2B, CD8B, TRAF1, ZAP70, CRTAM, SMAP2, MSH2, HLA-DPA1, STOM, A2M, CD5, MT-CO3, RPS2, FTL, RPL12, NMRAL1, RIGI, GPR132, RPS7, GNB1, FRY, NRBP1, ILKAP, LAG3, MYO1F, GRK5, CDV3, TMSB4X, UBE2G2, ITGB2, GLRX, C1orf56, CACNA2D2, TMCO4, STAT3, PSTPIP1, MT-ATP8, TYMP, RNF216, RNF166, NLRC5, SPN, CHST11, PNN, LRCH1, TPK1, DAZAP1, RPL10, KLF6, RALGDS, SAMD9L, MYO6, PLEKHA5, ABCC1, HINT1, MLLT3, CERS4, CTDSP2, PLEKHA2, CCND2, JUND, WAS, HOPX, FLOT2, DTNBP1, EZR, SP140, ATP8A1, SLA, ZNF83, CD244, OSBPL3, GPCPD1, SSX2IP, STX2, BRD1, MRPL23, VCP, HNRNPU, SFI1, HEATR5B, ICAM3, FBXO7, SSBP2, GPR174, RIN3, GTF3C1, IDI1, RNF213, SH2D2A, DOK6, NMI, CPNE1, SERPINB6, PSME4, SNX10, BIN2, HPCAL1, STAT1, HOOK3, PARK7, THEMIS2, PRPF38B, PSMB10, ERN1, SLAMF1, MSL3, FAU, NDUFA3, SLC25A32, RPL29, RAB4B, RNF149, SACM1L, SYNE1, NUB1, SYNE2, BCL2L1, RBL1, LIN54, CHST12, PCGF3, LPGAT1, PLEC, MTCH1, TMEM62, SUGP2, GK5, BAZ1B, AKAP9, EMB, MTFR1, PARP12, PTMA, B4GALT1, PSME1, RPL18, TTC33, CD63, ATXN7, LLGL2, PATL2, TNIP1, CXCR4, PCYT1A, NDUFB1, APOL2, ZC3H7A, USF2, GPATCH2L, ARHGEF1, ACIN1, HERPUD2, S100A11, IRF1, ZBTB1, TPD52, DLGAP4, KDM3A, FCMR, SMDT1, NKTR, BCAP31, LAIR2, METRNL, HLA-DQA2, ATG16L2, FXYD5, CARD11, B4GALT5, GPR65, SNRNP70, RPL5, CD8A, ATP2A3, SPTAN1, CCDC69, NUMA1, CYTIP, MCL1, TNFAIP3, PPP6R2, PPP1R16B, NR3C1, CSNK1D, NPC1, OPTN, ARF5, CTC1, R3HCC1L, BRD9, RPA3, BMPR1A, CSGALNACT1, TRERF1, PXN, PANK2, TSPAN32, LSP1, CARD19, GIMAP1, KLRG1, CCT5, MT1F, IFITM2, TVP23B, B3GAT1, RPS13, RRBP1, TRABD, NCOR2
Column: 41514_2024_185_MOESM9_ESM.xlsx-CD8_Tem-name

Genes (944): CD247, MAPK8IP3, PRKX, BTN3A3, EXOC6B, CD300A, CD55, EIF3E, RNF115, FTL, DBI, TRPM7, KLF12, FBXW7, NFX1, RNASEK, NCOA7, ZEB2, PLEKHA5, CAP1, CEP350, RNF19A, AGPAT4, CMIP, SH3BGRL, RC3H1, RPS6KA3, EML4, TOMM7, SRGN, RBL2, SP140, RPL15, SLC35A3, CD48, EMB, MT-CO3, BTN3A2, CD28, SSH2, RNF38, TMEM135, TOMM5, RPS7, GZMB, RPL35A, PCMTD1, UBR3, DMTF1, PICALM, XPR1, PPHLN1, RAC2, ARHGAP26, S100A4, RPL17, CYLD, MT-ND2, RPL7A, RPL9, EIF4G3, JARID2, AFF1, PTPRJ, RNF13, SHOC2, PHF21A, USP28, SF3B5, RPS17, EIF4A2, OSTF1, SEC61G, HLA-B, CHD3, EVI2A, JUN, PAM, VAV3, GPCPD1, MBP, HOPX, RNF166, SLC30A7, ADAM12, CDC42, RPL10, TOX4, PFDN5, JAK1, NPM1, CD226, AGO4, TMEM258, ITPR2, TTC13, CLIC1, ANAPC16, TRIM33, DIAPH1, MT-ND5, GPS2, PHF3, DOCK2, MBNL1, SOD1, POLR2L, TMEM181, ABTB3, CAST, KRTCAP2, ANK3, ARPC2, FKBP5, RPS10, EEF1A1, ANKRD44, PIAS1, GARRE1, PPP2R5C, BBX, RPLP2, UBL5, STAU1, DDX24, CRIP1, TGFBR2, BLTP1, ARHGAP15, MON2, USP4, IFITM1, ZNF644, ABCB1, MPHOSPH8, RPS12, RSRC2, RBM39, CNOT6L, CYTIP, SCAPER, TAX1BP1, PPP1R12B, RPL35, MYC, DENND4C, WSB1, TRPC4AP, KLF6, EHBP1, NLRP1, ITGA4, ANKRD36C, GATAD2B, COX6C, SH2D2A, LRBA, AKAP9, TAF3, TAOK3, NIPBL, PRKCH, TMA7, SMAD2, HERC1, DYNLT1, DENND1B, SLFN12L, TMEM71, PIK3R1, GOLGA8B, TRERF1, ST3GAL1, CD74, EMP3, RPL37A, C12orf57, IVNS1ABP, MT-ND4L, BOD1L1, BRD7, AP2B1, RPL41, C11orf65, VWA8, RABEP1, MBNL3, IL18R1, FBXL5, JOSD1, CDC42SE2, KMT2E, BLTP3A, CWC22, ASCC3, CD44, NDUFB7, GPRIN3, S100A8, COX7A2, SLC16A7, SP110, ANKRD36B, SF3B1, NCR3, RPL10A, PNN, BRD9, MGAT4A, EPB41, RPS27A, MLLT3, GALNT11, RPL30, MAPK8, SLC25A6, VPS50, TAP2, PSMB1, CCNL1, ITGB2, SACM1L, PFN1, CD3E, RPL29, NEK7, MYO9A, SELL, SPAG9, MT-ATP6, SYNE1, EVA1C, C19orf25, ZC3H7A, MICU1, WWP1, NUFIP2, S100A6, ZEB1, TCF25, APRT, PCGF5, EPC2, P2RY10, FOXP1, TTC3, DIAPH2, RPL14, FNBP4, JAZF1, PRKCQ, SYTL2, RPL4, SIPA1L2, TOP2B, SSU72, YTHDF3, VAMP8, UBR4, RPS9, FAR1, HPGD, MYL12A, FYRD1, LAMTOR4, SKIC3, FOSL2, PHACTR2, DDX5, RASA3, COX7C, BRD10, UQCRFS1, TMEM259, ROR2, GLRX, JUND, EXOC4, ANKRD36, TRPS1, BRAF, U2SURP, RHOA, RAP1GDS1, SUCLG2, ZNF638, ATOSA, RPLP1, ZC3H13, RPL23A, UBR1, XRN1, CD5, PDSS2, HIVEP2, SRRM2, LRIG1, CCNH, DUSP16, ZNF407, DDX50, PPWD1, RPS28, ALG13, VPS37B, HCST, KLF2, MAP2K4, PRKAA1, PPP6R3, GOLGA8A, UPF2, PCM1, RPL19, H4C3, HERC3, BTAF1, STK17A, ARHGAP25, MBD5, TPP2, RNF213, MPP7, PRR14L, UQCRH, SRPRA, KDM5A, SH3BGRL3, NACA, RB1, NCKAP1L, C1orf21, RPL27A, H3-3A, TNIK, AGTPBP1, RPL18, ERN1, LYAR, BTN3A1, SARAF, CD84, BDP1, CLEC2D, NF1, EEF1D, ZNF33A, MTPN, PARP15, RPL36AL, XPO4, ITFG1, SMARCA2, TMSB4X, PPP2R2A, RPL28, SETX, HINT1, OXNAD1, AURKAIP1, DDX17, MYL12B, CD7, RPS15A, CDK17, PYHIN1, MACF1, HELB, UQCR11, ATM, RPL27, ZFAND3, CHCHD2, PCBP1, PTPN22, ID2, IQGAP1, ABCF1, MYCBP2, FAM13B, ABHD18, RPL36, RORA, PRPF38B, PUM3, COXFA4, STAT4, GALNT10, WAC, TTC17, CHM, PARP8, VAMP2, KDM5B, MYL6, IFITM2, OST4, CFLAR, GTF2F2, LTB, NFAT5, CKLF, TMEM123, ARAP2, SERPINB9, NDUFB2, ANO6, RPS26, PTPN4, ACTG1, BTF3, FBXL17, RBM5, CLIP4, ARGLU1, TSEN54, RIOK3, SMYD3, TRIM73, ERCC5, SMCHD1, RHOH, UBTF, BCL6, PUM2, REL, NFE2L2, CD96, REPS1, TGFBR3, NR3C1, RPS21, PPIL2, KLHL24, ITK, RAN, GPR171, KTN1, USP45, TRAPPC8, CHKB, MICAL2, AATF, NAA50, TRAPPC10, RPL8, PRRC2C, HIBCH, SMAP2, KAT6B, CREM, DDX27, PRRC2B, RPS11, SNRNP200, ATF7IP, PZP, PIBF1, RPS3A, PHKB, TNFRSF1B, H3-3B, ARPC1B, KDM6A, STIM2, STK4, LPP, ERAP1, CSPP1, RBFOX2, DNAJC1, RPL7, KLF3, COMMD10, SLC39A10, DUSP2, BTG1, TCF12, TPR, RASSF3, CXCR4, SRSF11, TBCK, S100A10, GPR174, PLAC8, SKP1, NKTR, REV3L, TLN1, RPL21, RPL12, ZBTB38, ATAD2B, RB1CC1, TRIM56, UQCR10, UTRN, UBR2, TLE1, TAF1D, H1-2, USP8, CDKAL1, ATXN7, ZBTB20, TRIM44, ZRANB2, USP34, RPS20, XRRA1, IQCB1, NDUFB3, AUH, RPL23, CDK8, EIF1, SCAF8, CD69, KIF2A, PRKCB, USP15, IKZF2, KIAA0319L, ZBTB44, NCOR2, CLASP1, TMCC1, RPL22, N4BP2L2, MAP3K4, OPTN, RPS14, MIF, SAMHD1, USP47, ANKRD17, ZNHIT6, S100A11, SLC38A1, RPL31, CMTM7, RAB27A, BTRC, DGKD, RNF149, EIF2S3, SCLT1, CLASP2, RSRP1, PRKAR2A, AKNA, OSTC, GNAI2, HEATR5B, ARID1B, IMMP2L, CBR4, PRKACB, ATF2, YTHDC1, BCLAF1, TMEM161B, NPAT, SERF2, MT-ND4, USP24, FNIP1, HERC2, MAP4K5, MBNL2, SENP7, ARID5B, DOCK10, TMLHE, LUC7L3, GBP2, TSC22D3, PPP1R16B, CDC73, LBH, SAMD9, RPL18A, PBX4, TRMT10B, GIGYF2, ATXN1, CCDC85B, LUZP1, SRSF3, RFX3, BACH2, VPS41, IL7R, RPS5, RBM25, PPDPF, NBPF19, OXSR1, TOMM20, NIN, SRSF5, TNKS2, HLA-DPB1, CYRIB, FOXN3, CNTRL, NBN, SAMD12, IP6K1, HLA-DPA1, PHIP, RPS16, RPS29, SLC4A7, ADAM10, SSR4, NPC1, SENP6, PILRB, COMMD6, SP100, RPL13, APMAP, PTMA, ABCC1, ETS1, IWS1, RPL32, GCC2, DCAF6, MVB12B, PPP2R3C, DHX36, DECR1, BPTF, SLAMF7, SECISBP2, PDE7A, ATP11B, TBC1D19, IL18RAP, ARPC3, CDC37, SFMBT2, LIMD2, WDR83OS, OXCT1, RASGRP1, CD6, EPM2AIP1, MAP3K8, HSPA8, RPS2, DYM, CAMKMT, PPIP5K2, CEP43, PARP14, IPCEF1, PRDM2, UBA52, RPS8, CHIC2, IQGAP2, SETD2, MECP2, PPIA, IRAK4, PIK3AP1, HMGN2, ZRSR2, TRAF3IP3, RELL1, PDCD4, TRAT1, RPS25, GNG2, EEF1B2, GALC, BORCS5, DAD1, SON, ARL15, NKG7, KMT2A, NCK2, CALM1, RASA2, VPS53, RPS6, KMT2C, PRP4K, NOP10, TLE4, EEF1G, MZT2B, RBM27, ACTB, SOS1, TMBIM6, DDX46, P2RY8, SUMO2, VPS13B, SREBF2, NUP133, KLRB1, MT-ATP8, B2M, TNKS, CD3D, ATRX, ZMAT1, SMDT1, TNRC6B, SIK3, CCDC82, FNDC3A, TMF1, HERPUD2, RPL39, PPP3CA, PLCL2, RUNX3, PIKFYVE, ARB2A, TM2D3, COX4I1, SYNE2, GOLGA4, ARF1, SLAMF6, RPL26, SYAP1, USP25, APOL6, PITPNC1, RNMT, UQCRB, BTBD9, CASK, PPP1R12A, RPL34, HNRNPD, CEP78, DOK6, STXBP5, PHF20L1, USP33, NME2, THEMIS, MAPK1, FUS, PELI2, CFL1, NAP1L4, RPS15, PLCG2, PPP2R5A, DYNC1H1, KRIT1, MBD4, RPS18, PBXIP1, RNF125, ATP6V1G1, PRR5, EIF3K, SOS2, ADCY9, ELOVL5, PHF14, HELZ, RPS3, YLPM1, GLMN, TRIP4, MGA, ANXA2R, KRT10, FAM133B, NOSIP, PIK3C3, SAMSN1, VPS13D, STT3B, SS18L2, ELF1, ODF2L, PTPRC, RPL3, PLEK, RSF1, A2M, NGLY1, RPS4X, DENND4A, DPYD, GTF2F1, CHST11, PHC3, EXOC1, RPSA, IFI16, SP140L, ZFC3H1, ZNRF2, RPL24, CEP85L, FBXO32, PEBP1, STK38, AGO3, NCOA2, RAPGEF1, SLC9A9, PRELID1, CD2, FYN, SCAF11, TNFAIP3, TRA2A, LYST, CCNT2, ARID2, MYBL1, RPS23, VPS13C, TYROBP, CCAR1, PTPRM, VTI1A, RFC1, BIN2, MDM4, SLC12A2, CCSER2, TSG101, VIM, RPS13, PKN2, RASA1, SYTL3, APOL3, TTC14, ZSWIM6, MAP2K5, PNISR, NSUN6, AKAP13, LYZ, RALGAPA1, RPS19, ATR, FAM120B, AP3B1, TPST2, TMEM131, ZNF207, CD58, KIAA0586, RICTOR, CD81, CD52, MCM9, MKLN1, PCCA, RNF169, FRYL, USP3, PLEKHA2, RSRC1, AOAH, HNRNPDL, BAZ2B, UBR5, RABGAP1L, MEGF9, RPLP0, PDE4B, TERF2IP, HSPE1, DTHD1, ATP8A1, FAU, GAB3, IFNAR2, CAMK4, CNBP, SLF1, RPS24, OAZ1, GABARAPL2, TNIP3, DGKE, SLC4A10, PRPF40A, NRIP1, FAF1, GPBP1, STK17B, RPS27, WIPF1, SAMD3, MT-ND6, TTC39C, RPL13A, PECAM1, MT-CO1, TSTD1, CTDSPL2, RPL5, PAN3, DYNC1I2, TET2, MCTP2, RPL11, PDE4D, CHD1, MT2A, FOXO1, GPX4, ZNF292, KAT6A, IL12RB2, TMEM117, AGAP1, PSMA1, ANKIB1, ERO1B, JMJD1C, TNRC6A, SPAST, HNRNPLL, HLA-A, STRN3, CBLB, NCOA1, ZNF431, RPAP2, MRPL33, PDE3B, IKZF3
Column: 41514_2024_185_MOESM9_ESM.xlsx-MAIT-name

Genes (347): LAMTOR1, PNRC1, PAG1, MYL12B, TAGLN, SRSF9, RPL34, SERBP1, PTPRJ, IGSF6, IRF1, KCTD12, SF3B5, ARL6IP5, RPS24, SUB1, PPT1, RPL7A, RPL28, KYNU, RAB10, LAP3, CTSS, RPL6, RPS20, SULT1A1, TMSB4X, UQCR11, RPS14, NAP1L1, UQCRH, RPL27A, ANXA5, AIF1, RPS16, NDUFB2, ERAP2, ARPC1B, PSMB1, RPS26, SERF2, LYZ, CPVL, SNRPB2, VAMP8, MT-ND2, RAPGEF1, SPIDR, RPS3, PSMA4, EIF2S3, UCP2, RPL32, SF3B6, OST4, LSM5, APH1A, TMA7, RPL36A, RPL13A, ST3GAL1, GNAS, ACTR2, YWHAB, RPL23A, SET, H3-3A, EIF1, EEF1G, ANKUB1, GABARAPL2, STAT1, RPL27, NDUFA6, COX7C, MPEG1, PLD4, RNASEK, MT-CO1, LMO2, RHOC, RPS28, RPL18, TPT1, CD55, FAU, CAP1, RPL26, GABARAP, PSMA2, CYRIA, RPS5, CD81, SEC61B, RPL22, NDUFA12, SDCBP, RPS29, TPK1, COX8A, MCTP2, RPL41, VDAC1, POLR2L, SMCO4, SH3RF1, LIPA, RPS27L, ADK, RPS10, UQCR10, GLRX, NDUFB11, MBNL2, ZBTB20, CARD16, HLA-DPB1, RPL39, RPL4, RPL10A, IGF1R, RPLP1, COX5A, TMEM176A, RPL19, ST13, BRK1, RPS15, RPL24, SLC25A5, PGLS, SLC27A4, RPL7, DOCK2, RPL38, RPS27A, UBA52, ACTB, IFITM2, BACC1, EPB41L2, FKBP1A, UBE2Q1, CD37, PLAC8, RPS12, HIGD2A, TNFSF10, PYCARD, BCL11A, MYL12A, RPL23, CD48, C9orf72, COXFA4, SNRPE, RPS17, LTB, RPS15A, ABRACL, BLVRA, OAZ1, DYNLL1, MYH9, CALM2, HLA-DMA, LY96, CFLAR, RPL11, AP2S1, PLXDC2, SAMD4A, RPL3, HLA-DQA2, HSPA1A, SLC8A1, SNRPG, RPL13, TBC1D5, POMP, SLC25A6, COMMD6, NOP10, HLA-DQB1, RPL36, RPSA, PSMB9, TMT1A, CIRBP, AKT3, PFN1, IFITM3, RPL31, RPL36AL, FRY, RPS4X, RPS27, B2M, TRIM22, APOL6, ARPC4, TOMM7, RPL5, RAN, MAT2A, ARPC2, DBI, RPL12, CEACAM3, EHBP1L1, LSM6, CD52, COTL1, RPL37A, SH3BGRL3, MT-CO3, NACA, RPS18, COX7A2, C1orf162, SGPL1, BRI3, HLA-B, FYN, MT-ND4L, PHB2, UQCRQ, TMEM258, RPS11, CDH23, PDE8A, RPS9, RPL15, CFL1, ARPC3, DAZAP2, RPL18A, COX4I1, HLA-DRB1, PCBP1, CD86, RPL30, TMTC1, NME2, HLA-DQA1, LY6E, PGK1, HMGN2, GNAI2, CST3, RPS3A, YBX1, CDC42, H3-3B, HLA-DRA, RPL17, RPS13, PRELID1, TMSB10, HCST, UQCRB, PECAM1, LAMTOR5, LILRB2, IFI30, COX6B1, MRPL54, LAMTOR4, FTH1, MT-ND5, EEF1A1, SEC61G, PLXNC1, SKP1, SMDT1, ISCU, RPL35A, CCM2, RPS25, PTK2B, RPL29, SLC25A3, HDAC9, CASP1, RPS2, TMEM176B, RBFOX2, CD74, RPL10, MYL6, SAT1, EEF1B2, PPP1R18, RPS8, FLI1, GNG2, ARLN, RPL21, TAOK3, HINT1, FGL2, EIF4A1, PTP4A2, CHCHD10, RPLP0, RPS7, LCP1, BTF3, SUMO1, FCGR2A, GIMAP4, SARAF, RPS23, FTL, NPC2, COX6C, APOBEC3A, MAT2B, MTPN, RPS21, RPLP2, RBX1, HSP90AA1, RPL35, CHCHD2, EIF3K, RPL9, NONO, SLCO3A1, SIRPB1, PPIA, RPL8, CALM1, RBM3, WDR83OS, ATP6V1G1, RHOA, PSMB2, SUMO2, MT-ND4, MARCKS, SERP1, RPS6, HLA-DPA1, EIF3E, PFDN5, H2AZ1
Column: 41514_2024_185_MOESM9_ESM.xlsx-Mono_non-classical-name

Genes (109): GPCPD1, ATM, CD74, RPL28, TAPBP, SMCHD1, SYNE1, SH2D2A, CDC42, ERN1, MYL12A, B2M, FKBP5, RPL30, IL32, GSTP1, RPS15A, CNOT6L, RPL21, UQCRH, RPS7, RPL23A, ACTG1, SLFN12L, APBA2, SCAF11, RPL18A, RPS3A, RPS26, CFL1, SYAP1, MYBL1, RPL41, RPL27A, H4C3, PTPRJ, HOPX, SYTL3, SYNE2, RPL17, RPS15, MT-ND4, PKN2, CD48, DUSP2, PDE4B, CXCR4, DTHD1, RPS11, RPS9, RPL15, RPL9, LYST, COMMD6, FAU, RPS27A, H3-3A, KLRC2, RPL18, RPL27, TMSB4X, EML4, HLA-B, NAP1L4, PTPN22, RASA3, MT-CO3, RBM5, ID2, RPS18, CAST, CD7, MT-ND6, UBA52, RPS23, ITGA4, RPS4X, RPS14, MYL6, CALM1, RPS16, MT-CO1, RPL10, OAZ1, RPL37A, RPS10, AOAH, PITPNC1, PPP2R5C, COXFA4, MT-ND4L, SON, RPS19, RPLP1, RPS17, RPS13, PLAC8, DDX5, STK17B, IL2RB, RPS21, MT-ATP6, SMAP2, RPS12, ATXN1, ACTB, RPL13, ADCY9, RPL13A
Column: 41514_2024_185_MOESM9_ESM.xlsx-NK_CD56-high-name

Genes (369): UBL5, KMT2E, KMT2A, NDUFB2, RPL35, BRD9, RPL21, PHF11, IL18R1, ZRANB2, FNDC3B, RPS27A, ZC3H13, TYROBP, TIAL1, TXK, ITFG1, WIPF1, TANK, RPL28, R3HDM2, NAA50, ZFC3H1, FGL2, RPS14, CMC1, ACIN1, P2RY8, PRRC2C, SMCHD1, TRERF1, BTBD7, FBXL17, OST4, PARP14, NAP1L1, LYST, TERF2IP, RPS27, ATP8A1, CYTIP, SELL, CBLB, CD2, RC3H2, ATXN1, MAP4K1, RPS5, MYOM2, SLC38A1, PIK3R1, SIPA1L1, PHF3, S100A4, MIS18BP1, S100A6, IFITM2, RPL15, LUC7L3, MPP7, SRRM2, AKAP13, GPR65, TOMM7, NPAT, MYBL1, PDCD4, STX17, STK17B, SENP6, CX3CR1, TNFAIP3, TBC1D10C, EOMES, RNF19A, JOSD1, PDGFD, GPR171, TTC39C, C9orf78, R3HDM1, CWF19L2, DOCK10, RPS23, COX7A2, COXFA4, YBX1, MAP3K4, RPS15, HLA-DQA2, RPS16, GALM, ETS1, TLN1, RPS21, CCNL1, XRN1, TPD52, RPL37A, RICTOR, RPL41, PSIP1, FGFBP2, SLFN5, PLAC8, RSL24D1, EML4, APOL3, VPS13C, PFN1, UBA52, PPWD1, HELB, DDX24, SYAP1, AP3B1, ISG20, NIPBL, MT-ND5, CD52, MT-ND6, RNF115, UBR2, LIMD2, SPON2, ERN1, SCAF11, ABTB3, RORA, SAMSN1, AUTS2, BOD1L1, H4C3, DUSP2, TMSB10, CD55, TAGLN2, RPS9, NIN, SIK3, GCC2, MYL12B, USP25, CD3G, MGAT4A, RPS11, PIAS1, DDX21, ARAP2, DYNC1I2, CD247, ARID5B, DDX17, ANKRD36, ATP2B1, SCLT1, PTPRC, PPP1R16B, COX6C, ACTB, VWA8, HLA-B, TMSB4X, ATF7IP, CENPK, SYTL3, MT-CYB, MAP4K5, CFL1, GSPT1, KDM5A, PTPN22, RPL10, CSDE1, STK17A, AOAH, RPL18, RPL30, FBXW11, MVB12B, QTMAN, CWC22, CXCR4, ZNF638, CDC14A, HNRNPLL, BRD1, TAF1D, RPL17, BTG1, IL7R, NRDC, PECAM1, DENND1A, SYNRG, RPL27, UQCRB, CEBPD, RIOK3, RPL35A, RPL18A, RPL27A, MT-ND4L, PBXIP1, SYTL2, TCF7, SYNE2, PDE4B, PABPC1, CHD3, NR3C1, GALNT11, FXYD5, SH2D2A, PNRC1, HLA-C, SGMS1, CD74, RBM39, SACM1L, INPP4B, TRPM7, SAMD9L, FTL, SH2D1A, AKAP9, CDC42, BBX, MTR, CASK, SP110, HNRNPUL1, E2F3, CD3D, NEK7, CCSER2, CD28, MYL6, AKIRIN2, RPS13, CD69, HOPX, HLA-DPA1, SLAMF6, CD96, TRAT1, RPS4X, TAX1BP1, SNRNP200, FKBP5, GZMK, PARP8, WDR44, AGPAT4, HCST, DYNLT1, MBD5, SMDT1, AGO3, RSRP1, BTN3A1, STK4, SPOCK2, RPL13A, PDE3B, DAD1, SMAP2, MPHOSPH8, VRK1, CD27, SARAF, TSC22D3, SLC30A9, COMMD6, CNOT6L, NCOA7, EEF1B2, HIVEP2, CSPP1, ARHGAP15, ZNF33B, COG5, PYHIN1, RPS12, CMIP, N4BP2L2, USP15, PDE4D, NFE2L2, ELF1, RUNX2, ZEB1, TMEM181, RBM25, RABGEF1, CD48, AKNA, MCOLN2, IL12RB2, RPS3A, ZBTB16, HLA-DRA, SLF1, GAB3, RPS7, KLRB1, BCLAF1, MED15, NCOA1, VEZF1, FAU, BCL2, ASCC3, TPR, MYL12A, DPYD, PRKX, IWS1, EIF4E3, ELOVL5, RPS15A, SP140, PRP4K, USP47, CCL4, DDIT4, NKG7, KLRD1, BACH2, MICAL2, ANKRD36B, ACTG1, ITGA4, GOLGA8A, ZBTB1, RPL9, PHKB, EPC2, SEC62, RPS29, SERPINB9, KLF3, RPS10, FOXP1, ATR, U2SURP, PRPF38B, RPLP1, FYN, LEPROTL1, TRIM56, CAMK4, IQGAP2, EIF1, PLEKHA2, MT-ND3, RPS28, CDC42SE2, B2M, ETNK1, PILRB, SYNE1, ANKRD12, STAT4, PHACTR2, ANXA5, GNLY, NUCB2, SON
Column: 41514_2024_185_MOESM9_ESM.xlsx-Tgd-name

Genes (260): PRF1, PPP2R2B, LEF1, CCDC88C, SLFN12L, PARP8, KIF5B, PTPRC, TOMM7, HLA-DPB1, SP140L, CRIP1, AKAP13, SYNE1, RALGDS, RPL27, SLCO3A1, MLLT3, RPL31, UBA52, COX4I1, MT-CYB, RPLP0, RPL37, SMDT1, MT-ND6, RPS15, SLC9A9, ARL15, RPL11, ATP2B1, BTF3, SUN2, IQGAP1, MT-ND2, FRYL, RPS3, RPL34, NLRC5, UXT, IQGAP2, PIK3R5, MT-ATP6, CASP8, NACA, RPL21, ATP2B4, RPL7A, RPL19, SRSF5, RPS11, RPL3, FAU, FNBP1, CCNI, PHACTR2, RPLP1, FLNA, RPL9, EIF3E, RPL18, SLC4A7, FTH1, RPL12, RPL8, NME2, RPL38, RPS29, RCSD1, H3-3A, RPS2, EEF1A1, RPS26, RPS25, KAT2B, DIAPH1, MAN1A2, RPL10A, RPL36, RPL37A, LCK, MT-ND4L, BTG1, CHST11, SSR2, COX7C, GIMAP2, RPL35A, RPS12, MT-ND1, HLA-A, DOCK2, MECP2, COMMD6, OOEP, RPL5, NKG7, SKAP1, RPL17, AHNAK, HELZ, RPS14, RPL18A, RPS7, SRPK2, ST8SIA6, EIF1, RPS20, SKP1, SLAMF6, JAZF1, RPL27A, RPS18, ZEB2, CAST, ANXA2, RPL13A, PREX1, NAP1L1, CD84, USP24, MBP, RPS16, ITGAL, RPS24, RPS23, FOXN3, RNF213, PSME1, EMB, OXNAD1, HERC2, TCF7, RPL30, S100A10, SLC25A6, LPP, RPL29, NPM1, RPL22, RPS21, PYHIN1, RPL32, ST6GAL1, AFF3, UTRN, EIF3K, RPL39, LEPROTL1, RPS13, ARAP2, RPL14, ATOSA, LDHB, RPL41, PPP1R12A, MT-CO3, HLA-C, RPL6, RASA3, RPL7, RPL35, CCR7, HLA-DPA1, SRRM2, HNRNPLL, RPS9, RPL13, RPL23A, ITGB2, PFDN5, EZR, RNF149, HCST, VTI1A, MT-ND5, C12orf57, ITGB1, RPL28, RPS10, S100A6, EEF1B2, C12orf75, RPL36A, MT-CO2, RPS27A, PABPC1, STK10, EEF1G, IRF1, RPS15A, RPS27, SLFN5, SAMD3, MED15, TTC39C, RPS19, MYO1F, HNRNPA1, MT-ND4, RABGAP1L, TPT1, IL6ST, RPS6, TXK, EMP3, CEP128, RPS4X, EIF3F, SMCHD1, PTPRJ, SH3BGRL3, CCL5, RORA, TRERF1, RPLP2, ZFYVE28, MT-CO1, PPP3CA, BACH2, IFITM1, RBM39, HINT1, PRKCH, RPS5, MYH9, CDC42SE2, RPS17, WNK1, ANKRD44, SESN1, RPS3A, VPS13C, RPL24, TAOK3, PTPN4, RAP1GAP2, CD74, SARAF, RPL23, IL32, MT-ND3, ATXN1, UQCRH, EPS15, PTMA, RPL26, SYNE2, RPL10, CD2, RNF19A, RPSA, FTL, S100A4, RPL15, RPS28, RPL4, PIP4K2A, RPS8, LGALS1
Column: 41514_2024_185_MOESM9_ESM.xlsx-Treg-name

Genes (11): MT-ND2, HLA-C, GAPDH, RPL21, ZFP36L2, MT-ND1, LGALS1, HLA-DQB1, ITM2B, FCER2, SH3BGRL3
Column: 41514_2024_185_MOESM10_ESM.xlsx-B_memory-name

Genes (8): ITM2B, HLA-DRB5, MT-ND2, HLA-C, FOS, HLA-DQB1, MT-ND1, RPS26
Column: 41514_2024_185_MOESM10_ESM.xlsx-B_naive-name

Paper: PMC11606963 (part 21 of 27)
